Paper: PMC12048874
Gene lists read by software from the paper's tables and supplementary files (Rummagene). Names were converted to human gene symbols, whatever the organism studied; row order is not kept.

Column: v1.xml-Table_1-GWAS
Genes (49): ABCA1 ACAA2 ACAD10 ADAMTS9 AFF1 APOE ARHGAP21 B3GLCT C3 C5 C9 CETP CFH CFI CHD9 CIMIP1 CLUL1 COL4A3 COL8A1 CSK CTRB2 HERC2 HSDL2 IGFBP7 KMT2E LBP LIPC LRP2 ME3 MYO1E NPLOC4 PDGFB PILRA RAD51B RASIP1 RLBP1 RORB RP1L1 RRAS SERPINA1 SLC16A8 SMAD3 TGFBR1 TNFRSF10A TRPM1 TYR VEGFA ZBTB38 ZNF385B

Column: v1.xml-Table_1-Unnamed_5
Genes (6): NTN5 RDH5 RLBP1 RPP25 TRPM1 TSPAN10

Column: v1.xml-Table_1-Unnamed_7
Genes (12): ACAA2 B3GLCT BLOC1S1 CLUL1 LRP2 ME3 MPI NTN5 RAF1 RLBP1 TSPYL4 ZBTB38

Column: v1.xml-Table_2-Unnamed_3
Genes (5): B3GLCT BLOC1S1 PLA2G12A SH2B3 VMA12
